Paper: PMC11511673
Gene lists read by software from the paper's tables and supplementary files (Rummagene). Names were converted to human gene symbols, whatever the organism studied; row order is not kept.

Column: CTM2-14-e70070.nxml-TABLE_1-Lactyltransferase
Genes (5): AARS1 AARS2 EP300 KAT7 KAT8

Column: CTM2-14-e70070.nxml-TABLE_2-Delactylases
Genes (7): HDAC1 HDAC2 HDAC3 HDAC8 SIRT1 SIRT2 SIRT3
